Source: Rummagene, which extracts columns of genes from supplementary tables. Genes are given as human symbols even where the study used another organism, and not in the table's order.

Genes (9): ALDH5A1, ATXN1, BDNF, CHRM2, DRD2, DTNBP1, IGF2R, LY75, TRIM31
Column: ajmg0156-0145-SD1.doc-0-GENE; ajmg0156-0145-SD1.doc-1-GENE; ajmg0156-0145.nxml--Unnamed_0
Caption: The MAF of the tested SNPs across the five samples were comparable (see Supplementary **Table S1**)

Genes (16): ALDH5A1, APOE, BDNF, CBS, CHRM2, COMT, CTSD, DNAJC13, DRD2, DTNBP1, FADS3, IGF2R, KL, PRNP, SNAP25, TBC1D7
Column: ajmg0156-0145.nxml--Gene
Caption: similar direction of effects in some of the replication samples. We provide results in **Table V**  Meta-Analysis of the Top SNPs From the Primary AnalysisGeneIntergenicCHRM2ATXN1BDNFLY75IGF2RTRIM31DTNBP1ALDH5A1DRD2C6orf227Non-coding gene

Genes (15): ALDH5A1, BDNF, CBS, CHRM2, COMT, CTSD, DNAJC13, DRD2, DTNBP1, FADS3, IGF2R, KL, PRNP, SNAP25, TBC1D7
Column: ajmg0156-0145.nxml--GENE

Genes (8): ATXN1, FIGN, ITGA6, LY75, NCOR2, NGDN, TBC1D1, TRIM31
Column: ajmg0156-0145.nxml--Closest_gene

Paper: PMC3085124
